Paper: PMC4495944
Source: Rummagene, which extracts columns of genes from supplementary tables. Genes are given as human symbols even where the study used another organism, and not in the table's order.

Column: 13015_2015_54_MOESM2_ESM.xlsx-GRNs-Prostate_cancer_GRN
Genes (357): ABI2 ABL1 ACKR1 ACTA1 ACTB ACTC1 ACTN1 ADAM2 ADCY9 ADD1 ADH5 ADRB2 AGT ALB ALDH3A2 ALOX15 ANG ANGPT1 ANGPT2 ANXA2 AOC3 AP1S2 AP2B1 AR ATF3 ATF6 ATP2A2 ATXN3 AXL BASP1 BAX BDNF BGN BIN1 BLM BMP6 BMX BPTF BTG2 BUB1 BUB1B C1S CA3 CACNA1C CACNA1D CACNB2 CALD1 CALM3 CAMK2G CAMTA1 CASP6 CAV1 CAVIN1 CBLB CBX4 CCK CCL21 CCL4L2 CCL5 CCN1 CCNB1 CCNB2 CCND1 CCNE2 CCNF CD14 CD24 CD3D CDC20 CDH1 CDK1 CDK19 CDKN1C CDKN2A CDKN3 CEP43 CES1 CFD CHST3 CITED2 CKS2 CLDN5 CLU CNN1 COL11A1 COL4A6 COL6A2 COL9A2 CORO2A CSPG4 CTNND2 CXCL2 CXCR4 CYFIP2 DDN DDX17 DES DIS3 DLG3 DMD DPP4 DPT DPYSL3 DSP DST DTNA DYNC1I1 DYNC1I2 EDNRA EDNRB EGR1 EPHB6 ERBB3 ETS2 EVI5 EYA1 EZH2 F13A1 F2R F2RL1 F3 F5 FAS FASN FBLN1 FERMT2 FEZ1 FGA FGB FGF2 FGF7 FGFR1 FGFR2 FGG FHL1 FHL2 FLNA FLNC FN1 FOS FOSB FOXA1 FOXC1 FZD2 FZD5 FZD7 GALNT3 GAS6 GATA3 GBP2 GCNT1 GHRHR GJA1 GPC4 GPR162 GSK3B GSN GSTP1 H4C15 HAPLN1 HBB HBD HBG2 HMGB2 HSD3B1 HSPA1B HSPD1 ID1 IFI27 IFITM1 IFITM3 IGF1 IGK IL10 IL15 IL15RA IL4 IL6 IL6ST IL7R ILK INSM1 IQGAP2 ITGA5 ITGA6 ITGA7 ITGA8 ITK ITPR1 JUN JUNB JUND KAT5 KDM4C KIF3A KIF5B KLF6 KLK3 KLRG1 KNG1 KRT18 LAMA1 LAMB2 LGALS3 LGALS3BP LMO2 LMOD1 LPAR1 LPAR4 LRIG1 MAD2L1 MAGEA12 MAOB MAP1B MAP2K6 MAPK8 MATN3 MAX MDK MED12 MED21 MEF2C MFGE8 MICA MMP7 MSMB MTF2 MUC1 MX1 MYBPC1 MYH11 MYH7 MYL1 MYL11 MYL3 MYL9 MYLK MYO10 MYO5A MYO6 MYOM1 MYOM2 NCOA3 NDRG1 NEDD4 NFYA NHERF1 NKX2-2 NOS3 NR1H2 NR2E1 NR3C1 NR4A1 NR4A2 OCLN OGT P2RY2 PABPC1 PALLD PAM PARP4 PBX1 PDE4D PDLIM7 PF4 PHF8 PHKA2 PITX1 PLCB1 PLK1 PLN PLP1 PLSCR1 PPP3CA PPP3CB PROS1 PRRX1 PTGDS PTGS2 PTPN21 PTPRC PTTG1 RAP1GAP RARB RBPMS RGS10 RHOB ROR2 S100A2 S100A4 S100A9 SELP SEMG1 SERPINF2 SERPING1 SFPQ SGCA SHBG SIM2 SLC12A5 SLC26A3 SLC4A4 SMAD3 SNAP23 SNAP25 SPAG5 SPON1 SPP1 SPTBN1 SRGAP2 SSBP2 STARD13 STAT1 STAT5A STAT6 SVIL SYCP1 SYNM TAGLN TCF21 TEAD4 TFAP2A TFDP2 TFRC TGFB1I1 TGFBR2 TMOD1 TNC TNK2 TNNC2 TNNT1 TNS2 TOP2A TOX3 TPM1 TPM2 TPM3 TPX2 TRAF4 TRIB1 TRIM29 TRIP10 TRPC1 TRPV6 TTN UBD UBE2C UGT2B15 VCAN VHL VIPR1 WNT5A WWTR1 ZBTB1 ZEB1 ZWINT ZYX

Column: 13015_2015_54_MOESM2_ESM.xlsx-GRNs-Unnamed_5
Genes (376): ABI2 ACLY ACP3 ACSL4 ACTA1 ACTA2 ACTB ACTC1 ACTG2 ACTN1 ADAM12 ADH5 ADRB2 AGAP2 AGT ALB ALCAM ALDH1A2 ALDH2 ANG ANGPT1 ANPEP ANXA1 ANXA2 AP2B1 APOE AR ARG2 ARHGEF17 ATF3 ATP2A2 ATP2B4 ATP5F1A AURKA AXL BAX BGN BICD1 BIN1 BLM BMP6 BMPR1A BMX BPTF BRD1 BUB1 BUB1B C1R CACNA1C CACNA1D CALD1 CALM3 CAMK2G CAPG CARTPT CAV1 CAV2 CBLB CBX4 CBX7 CCK CCL18 CCL2 CCL21 CCL5 CCNB1 CCNB2 CCND1 CD14 CD3D CD69 CD79A CDC20 CDH1 CDH13 CDK1 CDK19 CDKN2A CDKN3 CEACAM1 CEP43 CFD CITED2 CLDN3 CLDN4 CLU CNN1 COCH COL11A1 COL14A1 COL4A6 COL6A2 COMP CRISP3 CRYAB CSPG4 CST4 CUX2 CXCL2 CXCR4 DAPK1 DDC DES DMD DNALI1 DPP4 DSP DUSP1 DUSP3 DUSP8 DYNC1I1 EDNRA EDNRB EGR1 EGR2 ENPP2 EPHA4 ERBB3 ETS2 ETV5 EXO1 EZH2 F13A1 F2R F2RL1 F3 F5 FAS FASN FBLN1 FBXL5 FERMT2 FGA FGB FGF2 FGF7 FGG FGL2 FHL2 FKBP4 FLNA FLNC FN1 FOLH1 FOS FOSB FOXA1 FZD2 FZD7 GADD45G GAPDH GAS1 GAS6 GAS7 GATA3 GBP2 GDF15 GHRHR GJA1 GNAZ GSK3B GSN H2AC4 H2AZ2 H4C15 HAPLN1 HBA2 HBB HBG2 HLF HMGB2 HOXB13 HPGD HS3ST1 HSPA2 ICAM3 IFI27 IGF1 IGFBP4 IGFBP5 IGFBP6 IGK IL10 IL15 IL4 IL6 IL6ST ILK INSM1 IQGAP2 ISL1 ITGA5 ITGA7 ITGB4 JUN JUNB JUND KALRN KAT5 KCNN4 KIF11 KIF22 KIF3A KIF5B KLK2 KLK3 KNG1 KRT15 KRT5 LAMA1 LAMB2 LDB3 LGALS1 LGALS3 LMNB1 LMO2 LMOD1 LPAR1 LTF MAD2L1 MAP1B MAP2K6 MAPK8 MAT2A MATN2 MAZ MDK MED21 MEIS1 MEIS2 MFGE8 MMP7 MT1E MT1F MUC1 MX1 MXD4 MYBPC1 MYH2 MYH7 MYL1 MYL11 MYL2 MYL3 MYL9 MYLK MYO6 MYOM1 MYOM2 NAMPT NCK2 NCOA3 NDRG1 NEDD4 NFYA NHERF1 NID1 NOS3 NR1H2 NR3C1 NR4A1 NR4A2 NT5E OPTN OSMR P2RY2 PAK4 PALLD PDE4B PDE5A PDGFRA PDLIM3 PDLIM7 PF4 PITX1 PLAGL1 PLK1 PLP2 PLSCR1 PPP3CA PPP3CB PTGDS PTGS2 PTPRC PTTG1 PTX3 PYGL RARB RBMS1 RCAN2 RHOB RIN1 RLN1 RRAD RRAS S100A8 S100P SELP SEMG1 SERPINF2 SERPING1 SF1 SFPQ SFRP1 SGCA SGCG SH3GLB1 SLAMF1 SLC25A12 SLC25A4 SLC36A1 SLN SMAD3 SMARCD3 SMTN SNAI2 SNAP23 SNAP25 SORD SOX4 SPAG5 SPC25 SPP1 SPTBN1 SPTBN2 ST6GALNAC2 STAT1 STAT2 STAT5A STAT6 SVIL SYNM TEAD4 TERF1 TFF1 TFF3 TGFB3 TGFBR3 TK1 TM7SF2 TMOD1 TMPRSS2 TMSB10 TNC TNNC1 TNNC2 TNNT1 TP63 TPM1 TPM2 TPM3 TRAF4 TRIO TRPC1 TSPAN1 TTK TTN TWIST1 UCHL1 USH2A VCAN VCL VDR VEGFB VHL VIPR2 VWF WNK1 WNT5A WWC1 YKT6 ZEB1 ZFP36 ZNF711 ZWINT ZYX

Column: 13015_2015_54_MOESM2_ESM.xlsx-GRNs-In_silico_constructed_GRN; 13015_2015_54_MOESM2_ESM.xlsx-GRNs-Unnamed_9
Genes (11): ACTA1 AGT CLDN4 CXCR4 FOXA1 GPX3 IFI27 RARRES1 TFAP2A TRPV6 TTN

Column: 13015_2015_54_MOESM3_ESM.xlsx-Sheet1-gene1
Genes (172): ACTA1 ACTB ACTC1 ACTN1 ADCY9 ADH5 ADRB2 ALDH3A2 ANGPT1 ANXA2 AP2B1 AR ATF3 ATP2A2 BAX BGN BIN1 BPTF C1S CACNA1C CACNB2 CALD1 CALM3 CAMK2G CAV1 CCK CCN1 CCNB2 CCNE2 CDC20 CDH1 CDK1 CDKN2A CDKN3 CEP43 CFD CHST3 CKS2 CLU COL4A6 CXCR4 DDX17 DES DMD DPT DPYSL3 DST DTNA DYNC1I1 EDNRA EDNRB EGR1 ERBB3 ETS2 EYA1 EZH2 F2R F5 FASN FBLN1 FERMT2 FEZ1 FGFR1 FGFR2 FHL1 FHL2 FLNA FLNC FN1 FOS GAS6 GBP2 GJA1 GPC4 GSK3B GSN H4C15 HBB HBD HSPA1B HSPD1 IFITM1 IFITM3 IGF1 IL15RA IL6ST ILK ITGA5 ITGA7 ITGA8 ITPR1 JUN JUNB JUND KIF5B KLF6 KRT18 LGALS3 LGALS3BP LMO2 LMOD1 LPAR1 LRIG1 MAX MEF2C MX1 MYBPC1 MYH11 MYH7 MYL1 MYL11 MYL3 MYL9 MYLK MYO6 MYOM1 MYOM2 NCOA3 NEDD4 NFYA NR4A2 OCLN PALLD PBX1 PDE4D PLCB1 PLK1 PLN PLP1 PTPRC PTTG1 RAP1GAP RBPMS RGS10 S100A2 S100A4 S100A9 SERPINF2 SERPING1 SGCA SHBG SLC12A5 SLC4A4 SMAD3 SPAG5 SPTBN1 SSBP2 STARD13 SVIL SYNM TAGLN TCF21 TEAD4 TFAP2A TGFB1I1 TGFBR2 TMOD1 TNC TNNC2 TNNT1 TNS2 TOP2A TPM1 TPM2 TPM3 TPX2 TRPC1 TTN UBE2C VIPR1 ZWINT ZYX

Column: 13015_2015_54_MOESM3_ESM.xlsx-Sheet1-gene2
Genes (181): ACTA1 ACTA2 ACTC1 ACTG2 ADH5 ADRB2 ALDH2 ANXA1 ATP2A2 AURKA AXL BIN1 BUB1 BUB1B C1R CALD1 CALM3 CAMK2G CAV1 CAV2 CBX7 CCL21 CCNB1 CCNB2 CCND1 CD3D CDC20 CDH1 CDK1 CDKN3 CEACAM1 CFD CLDN4 CLU CNN1 COL14A1 COL6A2 CRYAB CSPG4 DMD DSP DUSP1 EDNRA EDNRB EGR1 EPHA4 ERBB3 F13A1 F2RL1 FASN FBLN1 FERMT2 FGF2 FGL2 FHL2 FKBP4 FLNC FN1 FOSB FOXA1 FZD2 GAS6 GBP2 GJA1 GNAZ GSK3B GSN HBA2 HBB HLF HOXB13 HSPA2 IFI27 IGFBP6 IGK IL6 IL6ST ILK ISL1 ITGA5 ITGA7 ITGB4 JUNB JUND KAT5 KIF11 KIF22 KLK2 KLK3 KRT15 KRT5 LDB3 LGALS1 LGALS3 LMNB1 LMO2 LMOD1 MAD2L1 MAZ MEIS1 MEIS2 MFGE8 MX1 MYH2 MYH7 MYL1 MYL11 MYL2 MYL3 MYL9 MYLK MYO6 MYOM1 MYOM2 NAMPT NDRG1 NEDD4 NHERF1 NID1 NR3C1 NR4A1 NT5E OSMR PALLD PDE5A PDLIM3 PDLIM7 PITX1 PLK1 PPP3CB PTGS2 PTPRC PTTG1 RHOB RRAD RRAS S100A8 S100P SELP SERPINF2 SERPING1 SF1 SGCA SGCG SH3GLB1 SLC25A4 SLN SMAD3 SMARCD3 SMTN SNAP23 SPC25 SPTBN2 STAT6 SVIL SYNM TERF1 TGFB3 TGFBR3 TK1 TMOD1 TNC TNNC1 TNNC2 TNNT1 TP63 TPM1 TPM2 TPM3 TRAF4 TRPC1 TTN VCAN VCL VHL VIPR2 WNK1 WWC1 ZEB1 ZWINT ZYX
